Paper: PMC6369537 (part 2 of 2)
Source: Rummagene, which extracts columns of genes from supplementary tables. Genes are given as human symbols even where the study used another organism, and not in the table's order.

Column: LSA-2018-00135_TableS5.docx-2-Gene_name
Genes (465): ABCA6, ABCF1, ACO1, ACOX1, ACSL4, ACTC1, ACTR2, ADAMTS15, ADISSP, AFP, AGPAT1, AGRN, ALDH18A1, ANK3, ANO2, ANXA2, ANXA5, ANXA6, AP2A1, AP2A2, AP2B1, AP2S1, AP3B1, APOA1, APOA4, ARF4, ARFIP1, ARHGAP22, ARHGEF2, ARL6IP1, ARL6IP5, ASAP2, ATP1B1, ATP2A1, ATP2B1, ATP4A, ATP5F1E, ATP5PD, ATP6V0A4, ATP7A, ATRX, B2M, BASP1, BAZ1A, BAZ2B, BCAP31, BCL10, BDNF, BDP1, BEND7, BLVRB, BMP1, BRCA1, BRWD3, BTF3, C1QBP, C9, CACNA2D1, CALML5, CAMTA1, CAP1, CAPRIN1, CAVIN2, CBR1, CC2D1A, CCDC158, CCDC50, CCDC62, CCIN, CCL18, CCL26, CCN1, CD101, CD109, CD151, CD276, CD99L2, CDC42, CDC42EP1, CDC42EP4, CDC50A, CDH13, CDH2, CDH23, CDK8, CDT1, CELSR1, CEP192, CETN3, CFAP184, CFL1, CKAP5, CLASP1, CLIC4, CLMP, CLTC, CNOT12, CNP, CNTN3, COBL, COL12A1, COL17A1, COL1A1, COL4A1, COL4A2, COL8A1, COTL1, CPNE2, CPNE3, CPSF1, CPZ, CRACR2A, CRKL, CSF3R, CSPG4, CTAGE1, CTNNB1, CTTNBP2, CUTA, CWC22, CYFIP1, CYRIB, DAG1, DCAF12L2, DDR2, DENND6A, DERL2, DES, DIAPH1, DIPK2A, DNAH5, DNAH8, DNHD1, DOP1A, DPYSL2, DSC1, DSP, DSTN, DUOX2, DYNC1H1, DYSF, E2F7, EDIL3, EEF1A1, EEF1D, EEF1G, EEF2, EFHD2, EFNB1, EHBP1L1, EHD1, EHD2, EHD3, EIF2S2, EIF3G, EIF4A1, EIF4A3, EIF4G1, EMB, ENAH, ENO1, EPN1, ERBIN, ESR2, ESYT2, ETF1, EVA1B, EXTL1, F10, F13A1, F13B, F8, FABP5, FAM120C, FANK1, FAT2, FBLN1, FBN2, FCHSD2, FH, FHL1, FHOD1, FKBP1A, FKBP3, FMN2, FSIP2, FST, G3BP1, GALNT12, GAPDH, GDF5, GDI2, GIT1, GLIPR1, GLS, GMFB, GNAQ, GNAS, GNB4, GPD2, GPI, GPRC5A, GRB2, GRIN2D, GSTA3, GTF2E1, GULP1, H1-2, H2AC14, H2BC18, HBB, HDAC7, HERC5, HK1, HPCA, HPCAL1, HRNR, HSP90AB1, HSPA2, HSPA8, HSPB1, HSPD1, IGFBP5, IGFN1, IMPDH2, INA, IQGAP2, ITPRID2, JUP, KCNK10, KIF18A, KIF20B, KIF26B, KIF5A, KPNA2, KRT6A, KRT6B, KRT78, KRT9, LAMC1, LATS1, LBP, LDHA, LDHB, LGALS1, LHFPL2, LIMD1, LIMS1, LLGL1, LNPEP, LOC102724197, LRP1, LRPPRC, LRRIQ3, LYZ, MAP2, MAP6, MARCKS, MARCKSL1, MEAK7, MMP14, MMRN1, MMS22L, MSN, MUC16, MUC20, MYH11, MYH14, MYLK, MYO18B, MYO19, MYO1B, MYO1C, MYO5B, MYO9A, MYT1L, NAPSA, NDUFS8, NECTIN2, NEUROG3, NOTCH2, NPR2, NRIP1, NRK, NUCLEOLIN, P4HB, PACSIN3, PAK2, PALD1, PALM2AKAP2, PAN2, PARK7, PARN, PCBP1, PCDH11X, PCDH15, PCSK5, PDAP1, PDCD6IP, PDGFC, PDIA3, PDZRN3, PEBP1, PFN1, PGAM1, PGM1, PHLDB1, PICALM, PIP, PKP2, PLG, PLS3, POLR2H, POLR3A, PPFIBP1, PPIAL4A, PPP1R16A, PPP2R1A, PPP2R3A, PRAMEF7, PRDX2, PRG4, PRSS3, PTPN13, PTPRA, PTPRK, PTTG1IP, PTX3, QTRT2, RAB13, RAB1A, RAB21, RAB23, RAB5C, RAB7A, RACK1, RALA, RALB, RAP2B, RASA2, RCC1, RFNG, RHOG, RNH1, RNPEPL1, RORB, RPL26, RPL27, RPL28, RPL3, RPL9, RPLP1, RPN1, RPS11, RPS15A, RPS17, RPS2, RPS20, RPS21, RPS28, RPS3, RPS3A, RPS8, RPSA, RRAS, RRAS2, RSU1, S100A10, S100A13, S100A6, S100A7, S100A9, SBNO2, SCAMP1, SCRIB, SEMA3A, SEPTIN6, SERPINA1, SERPINF2, SERPINH1, SETD3, SF3B2, SH3BP4, SH3GL2, SHROOM3, SLC12A1, SLC16A3, SLC38A2, SLC39A10, SLC7A5, SLC9A2, SLIT1, SMARCA5, SNRPD2, SNTB2, SORBS2, SPECC1, SPEF2, SPTAN1, SPTB, SRP9, SRPX, STMN1, STRAP, STX12, SVIP, SYCP1, SYK, SYNCRIP, SYNE1, SYTL2, TBC1D24, TBC1D8, TBC1D8B, TERT, TGFBI, THADA, THSD4, TIPARP, TKFC, TKT, TLL2, TMBIM1, TMC3, TMEM109, TNC, TNFRSF12A, TNS4, TPI1, TPM2, TPT1, TRAK1, TRAP1, TRHDE, TRIM58, TRMT10B, TRPC7, TSNAXIP1, TSPOAP1, TTBK1, TUBA1A, TUBB4B, UBA1, UBAP2, UBAP2L, UGDH, UHRF1, VAMP3, VAT1, VAV1, VCAN, VCP, VDAC2, VTA1, WASF2, WNT5A, WNT5B, YES1, YWHAG, YWHAH, YWHAZ, ZMYND15, ZNF248, ZNF529, ZYG11B

Column: LSA-2018-00135_TableS4.docx-0-Gene_name
Genes (382): A1BG, A2M, ACTG1, ACTN1, ACTN4, ACTR3, ADAM10, ADAM9, ADD1, ADD3, ADM, AFP, AHNAK, AHNAK2, AKAP12, ALCAM, ANPEP, ANXA6, APOB, APP, ARHGAP22, ARHGEF2, ARHGEF6, ARHGEF7, ARPC1A, ARPC1B, ARPC2, ARPC3, ARPC4, ARPC5, ARPC5L, ARSJ, ASPH, ATL3, ATP1A1, ATP1B3, ATP5F1A, ATP5F1B, ATP5F1E, B2M, BASP1, BCL10, BRCA1, BSG, CA9, CALD1, CALM1, CALR, CAMK4, CANX, CAPZB, CAV1, CAV2, CAVIN1, CAVIN2, CBR1, CCDC80, CCNY, CD276, CD58, CD81, CDC42EP3, CDC50A, CDH13, CDH2, CDH23, CEP89, CHD7, CHMP6, CLDND1, CLIP1, CLTC, CNN2, CNN3, CNOT12, COL4A5, COL8A1, COQ6, CORO1B, CORO1C, CRK, CRKL, CSK, CSPG4, CTNNA1, CTNND1, CTTN, DAG1, DBN1, DBNL, DCBLD2, DHRS7C, DIPK2A, DKK1, DLG1, DNAH5, DNAH9, DOCK6, DSG2, DSTN, DYNLL1, ECE1, EDEM3, EEF1G, EFHD2, EGFR, EHD4, EIF4A1, EMB, ENAH, ENDOD1, ENO1, EPB41L2, EPHA2, EPHB2, EPN1, ERBIN, ERLIN2, ERP29, ESYT1, EVA1A, F11R, F3, FBLIM1, FERMT2, FHL2, FHL3, FLNA, FLNB, FLNC, FLOT1, FMNL3, FN1, FSCN1, FXR1, FZD7, GANAB, GGCT, GLS, GLYR1, GNA13, GNAI2, GNAI3, GNAQ, GNB1, GNB2, GNB4, GNG12, GOLGA7, GPC1, GPD2, GPR176, GRM4, H1-5, HIP1R, HLA-B, HRG, HSP90B1, HSPA5, IGF2R, IGFBP3, IGFBP5, ILK, ITGA3, ITGA5, ITGAV, ITGB1, ITGB5, KANK2, KLHL17, KPNA2, KRT18, KRT3, KRT71, KRT8, KRT80, LAMB1, LANCL1, LASP1, LATS1, LGI1, LIMA1, LIMCH1, LIN7C, LMO7, LPP, LRRC8A, LTBP4, MAGI3, MET, MME, MPZL1, MRC2, MUC20, MXRA8, MYH10, MYH9, MYL12A, MYL6, MYL9, MYLK, MYO1C, MYOF, NCEH1, NCK1, NECTIN2, NFRKB, NGF, NLN, NME1, NPTN, NUMBL, OSBPL8, PABPC1, PABPC4, PALLD, PARN, PAWR, PCBP2, PCDH15, PCSK9, PDIA6, PDLIM2, PDLIM4, PDLIM5, PDLIM7, PDZRN3, PFN1, PGRMC1, PHLDA1, PLAG1, PLEC, PLS3, PLXNA3, PLXNB2, PPFIA1, PPFIA3, PPIB, PPP1CC, PPP1R12A, PPP1R18, PPP2R3A, PRDX1, PRDX6, PRNP, PROCR, PSMA3, PTK2, PTK7, PXN, RAB10, RAB11A, RAB34, RAB7A, RAC1, RAP1A, RAP1B, RASA3, RFLNB, RNH1, RPL10, RPL11, RPL12, RPL13, RPL14, RPL18, RPL19, RPL21, RPL22, RPL23, RPL26, RPL29, RPL30, RPL37A, RPL38, RPL4, RPL5, RPL6, RPL7, RPL7A, RPL8, RPLP0, RPN1, RPS10, RPS11, RPS12, RPS13, RPS14, RPS15A, RPS16, RPS18, RPS19, RPS20, RPS23, RPS27L, RPS29, RPS5, RPS6, RPS7, RPS8, RPS9, RPSA, RRAS2, RSU1, RTN4, S100A10, SCAMP3, SDC1, SEC22B, SEMA3B, SEMA7A, SEPTIN8, SERF2, SERPINE1, SH3BP4, SKP1, SLC16A1, SLC16A3, SLC1A5, SLC2A1, SLC38A2, SLC39A14, SLC3A2, SLC44A1, SLC4A7, SLC7A1, SLC7A5, SNAP23, SORT1, SPTBN1, STEAP3, STX4, STX7, TAGLN3, TFRC, TGFB1I1, TGFB2, THBS1, THY1, TLN1, TMEM33, TMOD3, TMPRSS4, TNC, TNS1, TNS2, TNS3, TPBG, TPM1, TPM2, TPM3, TPM4, TRIM72, TRIO, TSPAN14, TUBAL3, TUBB1, TXNRD1, TYK2, UBAP2L, UBTD2, UCHL1, USH2A, VAMP3, VASN, VASP, VCL, VCP, VDAC2, VIM, VIPR1, WNT7A, XAF1, YBX1, YWHAB, YWHAE, YWHAH, YWHAQ, YWHAZ, ZC2HC1B, ZNF248, ZYX

Column: LSA-2018-00135_TableS4.docx-1-Gene_name
Genes (220): ABCA13, ABCA6, ACO1, ADAMTS1, ADAMTSL1, ADGRL1, AGRN, AHSG, ANGPT1, ANK3, ANKRD18A, ANOS1, ANXA1, ANXA4, AP2A2, APOC3, APOE, APOH, APOM, ASAP2, ATIC, ATP2B2, ATP5PD, ATP6V1D, BAIAP2, BMP1, BRD9, CAMK1D, CAPN1, CAPNS1, CASP12, CAT, CCDC124, CCDC158, CCDC47, CCL18, CCL26, CCN2, CD55, CD59, CEP131, CEP295NL, CETN3, CFAP43, CFH, CHRDL1, CHST2, CIRBP, CLEC3B, CLTB, COL1A1, COL7A1, CPZ, CRYBG3, CTAGE1, DCD, DHX33, DLC1, DNAI1, DOCK7, DSC3, DSP, EIF3CL, EIF4A3, EIF4H, ELL2, EPB41, EPHA4, EPS15L1, ESCO1, ESM1, ETF1, F13B, F2, F5, FAT2, FBLN1, FERMT3, FGG, FLII, GC, GDF6, GDI2, GLIPR2, GPRIN1, GREM1, GSN, GTF2E1, H1-2, H4C1, HABP2, HDAC7, HERC3, HHIP, HLA-DRB1, HMGA1, HMGB1, HPCAL1, HSP90AA1, HSPA1L, HSPA2, IGF2, IGFBP2, IGFBP4, IGFBP7, ING2, IRAG2, ISOC1, ITGA2, ITIH2, ITIH3, ITIH4, ITPRID2, JCAD, KAT6B, KATNAL2, KIF5B, KRT15, KRT25, KRT31, KRT4, KSR2, LAMA1, LARP7, LBP, LIMD1, LOXL2, LSM14A, LTBP1, MANF, MAP4, MAP7D2, MASP1, MDK, MEIOSIN, MIF, MTAP, MYCBP, NACA, NCOR1, NTN4, NUMB, OR6Y1, PGK1, PHF10, PIP4K2A, PLA1A, PLAT, PLEK, POLK, POSTN, PPIE, PRDX2, PRLR, PRSS12, PRSS23, PTPRK, PXDN, QSOX1, RAI14, RAN, RCC1, RDX, RIMBP3, RNASE4, RNF40, RSF1, S100A6, S100A7, SBDS, SEMA3A, SERPINC1, SERPIND1, SF3B2, SFRP1, SHROOM3, SIM1, SLC13A3, SLFN14, SMC2, SNRPD3, SPEF2, SREK1, SRPX, STC1, STIM2, STMN1, STXBP3, TAGLN, TALDO1, TAX1BP1, TBC1D16, TBC1D8, TDRD15, TERT, TFPI, TFPI2, TGFB1, TIMM8A, TIMP3, TJAP1, TLL1, TRAP1, TRHDE, TSBP1, UBE2N, UBE2V1, UBR4, UBTFL1, UGDH, UTP20, UTRN, VCAN, VTN, VWA7, VWF, WNT5B, ZC3H7A, ZNF140, ZNF561

Column: LSA-2018-00135_TableS4.docx-2-Gene_name
Genes (618): ABCB4, ABCF1, ACOX1, ACSL4, ACTBL2, ACTC1, ACTR2, ADAM19, ADAM8, ADAMTS15, ADAMTS5, ADISSP, AFMID, AGBL5, AGFG1, AGPAT1, AKAP13, AKAP17A, ALB, ALDH18A1, ALDOA, AMMECR1L, ANKRD50, ANO2, ANXA2, ANXA5, AP2A1, AP2B1, AP2M1, AP2S1, AP3B1, AP5M1, APC2, APOA1, APOA4, ARF4, ARFIP1, ARG1, ARHGDIA, ARL6IP1, ARL6IP5, ATP1A2, ATP1A3, ATP1B1, ATP2A1, ATP2B1, ATP2B4, ATP4A, ATP6V0A4, ATP7A, ATRX, AXL, AZGP1, BAZ1A, BAZ2B, BCAP31, BDNF, BDP1, BEND7, BLK, BLVRB, BRWD3, BTBD10, BTF3, C1QBP, C1QTNF3, C2orf42, C3, C4A, C9, CACNA2D1, CALML5, CALU, CAMTA1, CAP1, CAPRIN1, CAPZA1, CASK, CASP14, CC2D1A, CCDC14, CCDC50, CCDC62, CCIN, CCN1, CD101, CD109, CD151, CD247, CD44, CD82, CD9, CD99, CD99L2, CDC42, CDC42EP1, CDC42EP4, CDH6, CDK8, CDT1, CELSR1, CEMIP2, CEP192, CFAP184, CFL1, CFL2, CHMP4B, CKAP5, CLASP1, CLIC1, CLIC4, CLMP, CLTA, CMYA5, CNGB1, CNP, CNTN3, COBL, COL12A1, COL17A1, COL4A1, COL4A2, COL6A1, COL6A2, COTL1, CPLX1, CPNE2, CPNE3, CPSF1, CR1, CRACR2A, CREB5, CRLF3, CROCC, CSF3R, CSRP1, CSRP2, CSTA, CTNNB1, CTTNBP2, CTTNBP2NL, CUTA, CWC22, CYFIP1, CYRIB, DAB2, DCAF12L2, DCST2, DDR2, DDX46, DENND6A, DERL2, DES, DIAPH1, DNAH2, DNAH8, DNAJA2, DNER, DNHD1, DNM2, DNMT1, DOP1A, DPYSL2, DRG1, DSC1, DSC2, DSG1, DUOX2, DYNC1H1, DYSF, E2F7, EDIL3, EEF1A1, EEF1B2, EEF1D, EEF2, EFHD1, EFNB1, EHBP1L1, EHD1, EHD2, EHD3, EIF1AX, EIF2S2, EIF3G, EIF4G1, EML6, EPB41L3, EPHA3, EPHA6, EPS8, ERBB2, ESR2, ESYT2, EVA1B, EXOC8, EXTL1, EZR, F10, F13A1, F8, FABP5, FAM117A, FAM120C, FAM186A, FANK1, FAS, FBN1, FBN2, FCHO1, FCHSD2, FGD4, FGFRL1, FH, FHIP1A, FHIP2B, FHL1, FHOD1, FKBP1A, FKBP3, FLG2, FMN2, FNDC1, FSIP2, FST, G3BP1, G6PD, GALNT12, GAPDH, GDF5, GIT1, GLIPR1, GMFB, GNA11, GNA12, GNAO1, GNAS, GNLY, GOLGA4, GPI, GPRC5A, GRB2, GRIN2D, GSTA3, GSTP1, GTF2IRD1, GTF3C1, GULP1, H1-10, H2AC14, H2BC1, H2BC18, HAL, HBA1, HBB, HBE1, HBEGF, HERC5, HHLA1, HK1, HLA-C, HMGB2, HPCA, HRNR, HSP90AB1, HSPA6, HSPA8, HSPA9, HSPB1, HSPD1, HSPE1, HTRA1, ICAM3, IGFN1, IGSF8, IMPDH2, INA, IQGAP1, IQGAP2, ITGA2B, ITGB2, ITSN1, ITSN2, JUP, KAT6A, KATNIP, KCNK10, KIF17, KIF18A, KIF20B, KIF26B, KIF5A, KRT1, KRT10, KRT14, KRT16, KRT17, KRT2, KRT5, KRT6A, KRT6B, KRT75, KRT78, KRT85, KRT9, LAMC1, LAMP2, LCN1, LDHA, LDHB, LGALS1, LHFPL2, LIMS1, LLGL1, LNPEP, LOC102724197, LPXN, LRP1, LRPPRC, LRRC17, LRRIQ3, LRRK2, LTF, LYZ, MACF1, MAD1L1, MAN2C1, MAP1A, MAP2, MAP6, MARCKS, MARCKSL1, MARK2, MATN2, MCM9, MDN1, MEAK7, MFGE8, MGAM2, MICAL2, MLLT6, MMP14, MMP15, MMRN1, MMS22L, MOB1A, MPP1, MPRIP, MSN, MTHFD2, MTOR, MTPN, MUC16, MYADM, MYH11, MYH14, MYO18B, MYO19, MYO1A, MYO1B, MYO5A, MYO5B, MYO9A, MYPN, MYT1L, NAB1, NAPSA, NCOR2, NDUFS8, NEBL, NECAP2, NEUROG3, NEXN, NHERF1, NIBAN2, NOTCH2, NPR2, NRIP1, NRK, NRP1, NSDHL, NT5C1B, NT5E, NUCLEOLIN, ODF2, OR1B1, P2RX5, P4HB, PA2G4, PACSIN2, PACSIN3, PAK2, PALD1, PALM2AKAP2, PAN2, PARK7, PARVA, PCBP1, PCDH11X, PCSK5, PDAP1, PDCD6IP, PDE1C, PDGFC, PDIA3, PDLIM1, PEBP1, PFDN2, PFN2, PGAM1, PGM1, PHLDB1, PHLDB2, PICALM, PIP, PKM, PKP2, PLAU, PLAUR, PLG, PLP2, PLS1, PLSCR1, PODXL, POLR2H, POLR3A, POTEF, PPFIBP1, PPIA, PPIAL4A, PPIP5K2, PPP1R16A, PPP2R1A, PRAMEF7, PRDM1, PRG4, PRKCSH, PRSS3, PSEN1, PSMD7, PTPN13, PTPRA, PTPRJ, PTTG1IP, PTX3, PVR, QSOX2, QTRT2, RAB13, RAB1A, RAB21, RAB23, RAB2B, RAB40C, RAB5C, RABGAP1, RACK1, RALA, RALB, RAP2B, RAPH1, RASA2, RCN1, RFNG, RHOA, RHOG, RNPEPL1, RORB, RP2, RPL24, RPL27, RPL28, RPL3, RPL9, RPLP1, RPLP2, RPS17, RPS2, RPS21, RPS25, RPS27A, RPS28, RPS3, RPS3A, RPS4X, RRAS, S100A13, S100A9, SACS, SBNO2, SCAMP1, SCAMP4, SCAND3, SCN11A, SCRIB, SDC2, SEMA3C, SEPTIN1, SEPTIN6, SEPTIN7, SEPTIN9, SERBP1, SERPINA1, SERPINF1, SERPINF2, SERPINH1, SETD3, SH3GL2, SIRPA, SLC12A1, SLC25A3, SLC25A5, SLC29A1, SLC39A10, SLC39A12, SLC9A2, SLIT1, SMARCA2, SMARCA5, SNRPD2, SNRPE, SNRPF, SNTB2, SORBS2, SORBS3, SPECC1, SPTAN1, SPTB, SRP9, SRSF3, SSC4D, ST7, STRAP, STX12, STXBP1, SVIP, SYCP1, SYK, SYNCRIP, SYNE1, SYNE2, SYNJ2, SYNM, SYTL2, TAF4B, TAF7, TAGLN2, TAOK2, TBC1D24, TBC1D8B, TBL3, TEAD1, TF, TGFBI, TGOLN2, THADA, THBS2, THBS4, THRAP3, THSD4, TIPARP, TKFC, TKT, TLL2, TLN2, TLR5, TMBIM1, TMC3, TMEFF1, TMEM109, TMEM123, TMT1B, TNFRSF12A, TNS4, TPD52L2, TPI1, TPT1, TRAK1, TRDN, TRIM4, TRIM58, TRIOBP, TRMT10B, TRPC7, TRPM2, TSNAXIP1, TSPOAP1, TTBK1, TTC17, TTC3, TUBA1A, TUBA4A, TUBB, TUBB4B, TXN, TXNDC5, UACA, UBA1, UBAP2, UHRF1, UNC80, VAT1, VAV1, VTA1, WASF2, WDR1, WNT5A, WRN, XAGE5, YES1, YWHAG, ZC3H15, ZMYND15, ZNF211, ZNF529, ZNF562, ZNF648, ZYG11B

Column: LSA-2018-00135_TableS2.docx-0-Gene_Name
Genes (1216): A1BG, A2M, ABCA13, ABCA6, ABCB4, ABCF1, ACO1, ACOX1, ACSL4, ACTBL2, ACTC1, ACTG1, ACTN1, ACTN4, ACTR2, ACTR3, ADAM10, ADAM19, ADAM8, ADAM9, ADAMTS1, ADAMTS15, ADAMTS5, ADAMTSL1, ADD1, ADD3, ADGRL1, ADISSP, ADM, AFMID, AFP, AGBL5, AGFG1, AGPAT1, AGRN, AHNAK, AHNAK2, AHSG, AKAP12, AKAP13, AKAP17A, ALB, ALCAM, ALDH18A1, ALDOA, AMMECR1L, ANGPT1, ANK3, ANKRD18A, ANKRD50, ANO2, ANOS1, ANPEP, ANXA1, ANXA2, ANXA4, ANXA5, ANXA6, AP2A1, AP2A2, AP2B1, AP2M1, AP2S1, AP3B1, AP5M1, APC2, APOA1, APOA4, APOB, APOC3, APOE, APOH, APOM, APP, ARF4, ARFIP1, ARG1, ARHGAP22, ARHGDIA, ARHGEF2, ARHGEF6, ARHGEF7, ARL6IP1, ARL6IP5, ARPC1A, ARPC1B, ARPC2, ARPC3, ARPC4, ARPC5, ARPC5L, ARSJ, ASAP2, ASPH, ATIC, ATL3, ATP1A1, ATP1A2, ATP1A3, ATP1B1, ATP1B3, ATP2A1, ATP2B1, ATP2B2, ATP2B4, ATP4A, ATP5F1A, ATP5F1B, ATP5F1E, ATP5PD, ATP6V0A4, ATP6V1D, ATP7A, ATRX, AXL, AZGP1, B2M, BAIAP2, BASP1, BAZ1A, BAZ2B, BCAP31, BCL10, BDNF, BDP1, BEND7, BLK, BLVRB, BMP1, BRCA1, BRD9, BRWD3, BSG, BTBD10, BTF3, C1QBP, C1QTNF3, C2orf42, C3, C4A, C9, CA9, CACNA2D1, CALD1, CALM1, CALML5, CALR, CALU, CAMK1D, CAMK4, CAMTA1, CANX, CAP1, CAPN1, CAPNS1, CAPRIN1, CAPZA1, CAPZB, CASK, CASP12, CASP14, CAT, CAV1, CAV2, CAVIN1, CAVIN2, CBR1, CC2D1A, CCDC124, CCDC14, CCDC158, CCDC47, CCDC50, CCDC62, CCDC80, CCIN, CCL18, CCL26, CCN1, CCN2, CCNY, CD101, CD109, CD151, CD247, CD276, CD44, CD55, CD58, CD59, CD81, CD82, CD9, CD99, CD99L2, CDC42, CDC42EP1, CDC42EP3, CDC42EP4, CDC50A, CDH13, CDH2, CDH23, CDH6, CDK8, CDT1, CELSR1, CEMIP2, CEP131, CEP192, CEP295NL, CEP89, CETN3, CFAP184, CFAP43, CFH, CFL1, CFL2, CHD7, CHMP4B, CHMP6, CHRDL1, CHST2, CIRBP, CKAP5, CLASP1, CLDND1, CLEC3B, CLIC1, CLIC4, CLIP1, CLMP, CLTA, CLTB, CLTC, CMYA5, CNGB1, CNN2, CNN3, CNOT12, CNP, CNTN3, COBL, COL12A1, COL17A1, COL1A1, COL4A1, COL4A2, COL4A5, COL6A1, COL6A2, COL7A1, COL8A1, COQ6, CORO1B, CORO1C, COTL1, CPLX1, CPNE2, CPNE3, CPSF1, CPZ, CR1, CRACR2A, CREB5, CRK, CRKL, CRLF3, CROCC, CRYBG3, CSF3R, CSK, CSPG4, CSRP1, CSRP2, CSTA, CTAGE1, CTNNA1, CTNNB1, CTNND1, CTTN, CTTNBP2, CTTNBP2NL, CUTA, CWC22, CYFIP1, CYRIB, DAB2, DAG1, DBN1, DBNL, DCAF12L2, DCBLD2, DCD, DCST2, DDR2, DDX46, DENND6A, DERL2, DES, DHRS7C, DHX33, DIAPH1, DIPK2A, DKK1, DLC1, DLG1, DNAH2, DNAH5, DNAH8, DNAH9, DNAI1, DNAJA2, DNER, DNHD1, DNM2, DNMT1, DOCK6, DOCK7, DOP1A, DPYSL2, DRG1, DSC1, DSC2, DSC3, DSG1, DSG2, DSP, DSTN, DUOX2, DYNC1H1, DYNLL1, DYSF, E2F7, ECE1, EDEM3, EDIL3, EEF1A1, EEF1B2, EEF1D, EEF1G, EEF2, EFHD1, EFHD2, EGFR, EHBP1L1, EHD1, EHD2, EHD3, EHD4, EIF1AX, EIF2S2, EIF3CL, EIF3G, EIF4A1, EIF4A3, EIF4G1, EIF4H, ELL2, EMB, EML6, ENAH, ENDOD1, ENO1, EPB41, EPB41L2, EPB41L3, EPHA2, EPHA3, EPHA4, EPHA6, EPHB2, EPN1, EPS15L1, EPS8, ERBB2, ERBIN, ERLIN2, ERP29, ESCO1, ESM1, ESR2, ESYT1, ESYT2, ETF1, EVA1A, EVA1B, EXOC8, EXTL1, EZR, F10, F11R, F13A1, F13B, F2, F3, F5, F8, FABP5, FAM117A, FAM120C, FAM186A, FANK1, FAS, FAT2, FBLIM1, FBLN1, FBN1, FBN2, FCHO1, FCHSD2, FERMT2, FERMT3, FGD4, FGFRL1, FGG, FH, FHIP1A, FHIP2B, FHL1, FHL2, FHL3, FHOD1, FKBP1A, FKBP3, FLG2, FLII, FLNA, FLNB, FLNC, FLOT1, FMN2, FMNL3, FN1, FNDC1, FSCN1, FSIP2, FST, FXR1, FZD7, G3BP1, GALNT12, GANAB, GAPDH, GC, GDF5, GDF6, GDI2, GGCT, GIT1, GLIPR1, GLIPR2, GLS, GLYR1, GMFB, GNA11, GNA12, GNA13, GNAI2, GNAI3, GNAO1, GNAQ, GNAS, GNB1, GNB2, GNB4, GNG12, GNLY, GOLGA4, GOLGA7, GPC1, GPD2, GPI, GPR176, GPRC5A, GPRIN1, GRB2, GREM1, GRIN2D, GSN, GSTA3, GSTP1, GTF2E1, GTF2IRD1, GTF3C1, GULP1, H1-10, H1-2, H1-5, H2AC14, H2BC1, H2BC18, H4C1, HABP2, HAL, HBA1, HBB, HBE1, HBEGF, HDAC7, HERC3, HERC5, HHIP, HHLA1, HIP1R, HK1, HLA-B, HLA-C, HLA-DRB1, HMGA1, HMGB1, HMGB2, HPCA, HPCAL1, HRG, HRNR, HSP90AA1, HSP90AB1, HSP90B1, HSPA1L, HSPA2, HSPA5, HSPA6, HSPA8, HSPA9, HSPB1, HSPD1, HSPE1, HTRA1, ICAM3, IGF2, IGF2R, IGFBP2, IGFBP3, IGFBP4, IGFBP5, IGFBP7, IGFN1, IGSF8, ILK, IMPDH2, INA, ING2, IQGAP1, IQGAP2, IRAG2, ISOC1, ITGA2, ITGA2B, ITGA3, ITGA5, ITGAV, ITGB1, ITGB2, ITGB5, ITIH2, ITIH3, ITIH4, ITPRID2, ITSN1, ITSN2, JCAD, JUP, KANK2, KAT6A, KAT6B, KATNAL2, KATNIP, KCNK10, KIF17, KIF18A, KIF20B, KIF26B, KIF5A, KIF5B, KLHL17, KPNA2, KRT1, KRT10, KRT14, KRT15, KRT16, KRT17, KRT18, KRT2, KRT25, KRT3, KRT31, KRT4, KRT5, KRT6A, KRT6B, KRT71, KRT75, KRT78, KRT8, KRT80, KRT85, KRT9, KSR2, LAMA1, LAMB1, LAMC1, LAMP2, LANCL1, LARP7, LASP1, LATS1, LBP, LCN1, LDHA, LDHB, LGALS1, LGI1, LHFPL2, LIMA1, LIMCH1, LIMD1, LIMS1, LIN7C, LLGL1, LMO7, LNPEP, LOC102724197, LOXL2, LPP, LPXN, LRP1, LRPPRC, LRRC17, LRRC8A, LRRIQ3, LRRK2, LSM14A, LTBP1, LTBP4, LTF, LYZ, MACF1, MAD1L1, MAGI3, MAN2C1, MANF, MAP1A, MAP2, MAP4, MAP6, MAP7D2, MARCKS, MARCKSL1, MARK2, MASP1, MATN2, MCM9, MDK, MDN1, MEAK7, MEIOSIN, MET, MFGE8, MGAM2, MICAL2, MIF, MLLT6, MME, MMP14, MMP15, MMRN1, MMS22L, MOB1A, MPP1, MPRIP, MPZL1, MRC2, MSN, MTAP, MTHFD2, MTOR, MTPN, MUC16, MUC20, MXRA8, MYADM, MYCBP, MYH10, MYH11, MYH14, MYH9, MYL12A, MYL6, MYL9, MYLK, MYO18B, MYO19, MYO1A, MYO1B, MYO1C, MYO5A, MYO5B, MYO9A, MYOF, MYPN, MYT1L, NAB1, NACA, NAPSA, NCEH1, NCK1, NCOR1, NCOR2, NDUFS8, NEBL, NECAP2, NECTIN2, NEUROG3, NEXN, NFRKB, NGF, NHERF1, NIBAN2, NLN, NME1, NOTCH2, NPR2, NPTN, NRIP1, NRK, NRP1, NSDHL, NT5C1B, NT5E, NTN4, NUCLEOLIN, NUMB, NUMBL, ODF2, OR1B1, OR6Y1, OSBPL8, P2RX5, P4HB, PA2G4, PABPC1, PABPC4, PACSIN2, PACSIN3, PAK2, PALD1, PALLD, PALM2AKAP2, PAN2, PARK7, PARN, PARVA, PAWR, PCBP1, PCBP2, PCDH11X, PCDH15, PCSK5, PCSK9, PDAP1, PDCD6IP, PDE1C, PDGFC, PDIA3, PDIA6, PDLIM1, PDLIM2, PDLIM4, PDLIM5, PDLIM7, PDZRN3, PEBP1, PFDN2, PFN1, PFN2, PGAM1, PGK1, PGM1, PGRMC1, PHF10, PHLDA1, PHLDB1, PHLDB2, PICALM, PIP, PIP4K2A, PKM, PKP2, PLA1A, PLAG1, PLAT, PLAU, PLAUR, PLEC, PLEK, PLG, PLP2, PLS1, PLS3, PLSCR1, PLXNA3, PLXNB2, PODXL, POLK, POLR2H, POLR3A, POSTN, POTEF, PPFIA1, PPFIA3, PPFIBP1, PPIA, PPIAL4A, PPIB, PPIE, PPIP5K2, PPP1CC, PPP1R12A, PPP1R16A, PPP1R18, PPP2R1A, PPP2R3A, PRAMEF7, PRDM1, PRDX1, PRDX2, PRDX6, PRG4, PRKCSH, PRLR, PRNP, PROCR, PRSS12, PRSS23, PRSS3, PSEN1, PSMA3, PSMD7, PTK2, PTK7, PTPN13, PTPRA, PTPRJ, PTPRK, PTTG1IP, PTX3, PVR, PXDN, PXN, QSOX1, QSOX2, QTRT2, RAB10, RAB11A, RAB13, RAB1A, RAB21, RAB23, RAB2B, RAB34, RAB40C, RAB5C, RAB7A, RABGAP1, RAC1, RACK1, RAI14, RALA, RALB, RAN, RAP1A, RAP1B, RAP2B, RAPH1, RASA2, RASA3, RCC1, RCN1, RDX, RFLNB, RFNG, RHOA, RHOG, RIMBP3, RNASE4, RNF40, RNH1, RNPEPL1, RORB, RP2, RPL10, RPL11, RPL12, RPL13, RPL14, RPL18, RPL19, RPL21, RPL22, RPL23, RPL24, RPL26, RPL27, RPL28, RPL29, RPL3, RPL30, RPL37A, RPL38, RPL4, RPL5, RPL6, RPL7, RPL7A, RPL8, RPL9, RPLP0, RPLP1, RPLP2, RPN1, RPS10, RPS11, RPS12, RPS13, RPS14, RPS15A, RPS16, RPS17, RPS18, RPS19, RPS2, RPS20, RPS21, RPS23, RPS25, RPS27A, RPS27L, RPS28, RPS29, RPS3, RPS3A, RPS4X, RPS5, RPS6, RPS7, RPS8, RPS9, RPSA, RRAS, RRAS2, RSF1, RSU1, RTN4, S100A10, S100A13, S100A6, S100A7, S100A9, SACS, SBDS, SBNO2, SCAMP1, SCAMP3, SCAMP4, SCAND3, SCN11A, SCRIB, SDC1, SDC2, SEC22B, SEMA3A, SEMA3B, SEMA3C, SEMA7A, SEPTIN1, SEPTIN6, SEPTIN7, SEPTIN8, SEPTIN9, SERBP1, SERF2, SERPINA1, SERPINC1, SERPIND1, SERPINE1, SERPINF1, SERPINF2, SERPINH1, SETD3, SF3B2, SFRP1, SH3BP4, SH3GL2, SHROOM3, SIM1, SIRPA, SKP1, SLC12A1, SLC13A3, SLC16A1, SLC16A3, SLC1A5, SLC25A3, SLC25A5, SLC29A1, SLC2A1, SLC38A2, SLC39A10, SLC39A12, SLC39A14, SLC3A2, SLC44A1, SLC4A7, SLC7A1, SLC7A5, SLC9A2, SLFN14, SLIT1, SMARCA2, SMARCA5, SMC2, SNAP23, SNRPD2, SNRPD3, SNRPE, SNRPF, SNTB2, SORBS2, SORBS3, SORT1, SPECC1, SPEF2, SPTAN1, SPTB, SPTBN1, SREK1, SRP9, SRPX, SRSF3, SSC4D, ST7, STC1, STEAP3, STIM2, STMN1, STRAP, STX12, STX4, STX7, STXBP1, STXBP3, SVIP, SYCP1, SYK, SYNCRIP, SYNE1, SYNE2, SYNJ2, SYNM, SYTL2, TAF4B, TAF7, TAGLN, TAGLN2, TAGLN3, TALDO1, TAOK2, TAX1BP1, TBC1D16, TBC1D24, TBC1D8, TBC1D8B, TBL3, TDRD15, TERT, TF, TFPI, TFPI2, TFRC, TGFB1, TGFB1I1, TGFB2, TGFBI, TGOLN2, THADA, THBS1, THBS2, THBS4, THRAP3, THSD4, THY1, TIMM8A, TIMP3, TIPARP, TJAP1, TKFC, TKT, TLL1, TLL2, TLN1, TLN2, TLR5, TMBIM1, TMC3, TMEFF1, TMEM109, TMEM123, TMEM33, TMOD3, TMPRSS4, TMT1B, TNC, TNFRSF12A, TNS1, TNS2, TNS3, TNS4, TPBG, TPD52L2, TPI1, TPM1, TPM2, TPM3, TPM4, TPT1, TRAK1, TRAP1, TRDN, TRHDE, TRIM4, TRIM58, TRIM72, TRIO, TRIOBP, TRMT10B, TRPC7, TRPM2, TSBP1, TSNAXIP1, TSPAN14, TSPOAP1, TTBK1, TTC17, TTC3, TUBA1A, TUBA4A, TUBAL3, TUBB, TUBB1, TUBB4B, TXN, TXNDC5, TXNRD1, TYK2, UACA, UBA1, UBAP2, UBAP2L, UBE2N, UBE2V1, UBR4, UBTD2, UBTFL1, UCHL1, UGDH, UHRF1, UNC80, USH2A, UTP20, UTRN, VAMP3, VASN, VASP, VAT1, VAV1, VCAN, VCL, VCP, VDAC2, VIM, VIPR1, VTA1, VTN, VWA7, VWF, WASF2, WDR1, WNT5A, WNT5B, WNT7A, WRN, XAF1, XAGE5, YBX1, YES1, YWHAB, YWHAE, YWHAG, YWHAH, YWHAQ, YWHAZ, ZC2HC1B, ZC3H15, ZC3H7A, ZMYND15, ZNF140, ZNF211, ZNF248, ZNF529, ZNF561, ZNF562, ZNF648, ZYG11B, ZYX
